Paper: PMC8011667
Gene lists read by software from the paper's tables and supplementary files (Rummagene). Names were converted to human gene symbols, whatever the organism studied; row order is not kept.

Column: ehp8222.nxml--Protein
Caption: glucose metabolism, lipid metabolism, and inflammation were regulated by EGF in the liver (Tables 2–**4**)  EGF-sensitive hepatic phosphoproteins involved in inflammation, fibrosis, and cell deathRIPK1AIFM1BCL2L13BCLF1BNIP3PDCD4STAB2MEF2C
Genes (7): RIPK1, MEF2C, BCL2L13, PDCD4, BNIP3, AIFM1, STAB2
